Paper: PMC6707611
Source: Rummagene, which extracts columns of genes from supplementary tables. Genes are given as human symbols even where the study used another organism, and not in the table's order.

Column: pone.0221463.s001.docx-0-Gene_Name
Caption: [29]. By using the experimental evidence involving a select set of apoptosis-regulatory genes (ARG) (**S1 Table**)  A selection of apoptosis-regulatory genes (ARG).The select set of 182 apoptosis regulatory genes were based on previous experimental studies in order to construct the AGRN.(DOCX)  Click here for additional data file
Genes (182): ABCB1, AIFM1, AKT1, AKT2, AKT3, APAF1, APC, APP, ATM, BAD, BAG1, BAG3, BAG4, BAG5, BAK1, BAX, BBC3, BCL2, BCL2L1, BCL2L13, BCL6, BFAR, BID, BIK, BIRC2, BIRC3, BIRC5, BIRC7, BNIP3L, BRCA1, BRCA2, CAPN1, CAPN2, CARD8, CASP1, CASP10, CASP2, CASP3, CASP4, CASP6, CASP7, CASP8, CASP8AP2, CASP9, CCND1, CDC6, CDKN1A, CDKN1B, CDKN2A, CFLAR, CHEK2, CHP1, CHP2, CHUK, CRADD, CSF2RB, CYCS, DAPK1, DAXX, DCC, DEDD, DEDD2, DFFA, DFFB, DIABLO, E2F1, EGFR, ENDOD1, ENDOG, EXOG, FADD, FAS, FASLG, FGFR1, H2AX, HRAS, HRK, HSPB1, HTRA2, IFNG, IGFBP3, IKBKB, IKBKG, IL10, IL1A, IL1B, IL1R1, IL1RAP, IL3, IL3RA, IL4, IL6, IRAK1, IRAK2, IRAK3, IRAK4, KAT5, KRAS, MALT1, MAP3K14, MAP3K7, MAPK1, MAPK3, MCL1, MDM2, MFN2, MITF, MKI67, MMP9, MSH2, MYC, MYD88, NAIP, NFKB1, NFKBIA, NGF, NLRC4, NLRP1, NOD1, NRAS, NTRK1, PARP1, PCNA, PEA15, PECAM1, PIK3CA, PIK3CB, PIK3CD, PIK3CG, PIK3R1, PIK3R2, PIK3R3, PIK3R5, PKMYT1, PML, PPP3CA, PPP3CB, PPP3CC, PPP3R1, PPP3R2, PRKACA, PRKACB, PRKACG, PRKAR1A, PRKAR1B, PRKAR2A, PRKAR2B, PRKX, PSEN1, PTEN, RARG, RELA, RIPK1, RNF8, RPS27A, RTN4, SP1, TANK, TGFB1, TNF, TNFRSF10A, TNFRSF10B, TNFRSF10C, TNFRSF10D, TNFRSF12A, TNFRSF1A, TNFRSF1B, TNFRSF25, TNFRSF6B, TNFSF10, TP53, TRADD, TRAF1, TRAF2, TRAF3, TRAF4, TRAF6, UBA52, UBB, UBC, VEGFA, XIAP

Column: pone.0221463.s004.xlsx-Sheet1-Hubs; pone.0221463.s002.xlsx-HUBS-Top_100-HUBS
Caption: the present study, among the100 hubs with highest degrees (number of edges, or connections) (**S3 File**)  Identification of motif hubs.Among the100 hubs with highest degrees (number of edges, or connections) we identified 11 hubs, which are present until the last level (motif level) of the apoptosis network.(XLSX)  Click here for additional data file
Genes (84): AHR, AR, ARNT, ATF2, BACH1, BACH2, BRCA1, CDX2, CEBPA, CEBPB, CREB1, CTCF, CUX1, E2F1, E2F3, E2F4, E2F6, EBF1, EGR1, EP300, ERG, ESR1, ETS1, FOS, FOSL2, FOXC1, FOXP2, GABPA, GATA2, GATA3, GATA6, HEY1, HIF1A, HNF4A, HOXA5, JUN, JUND, KLF12, KLF4, MAFB, MAFG, MAX, MEF2A, MEF2C, MYB, MYC, MYCN, NANOG, NFE2L1, NFKB1, NFYA, NFYB, NR3C1, NR4A2, PAX5, PBX1, POU2F1, POU2F2, PTEN, REST, RORA, RUNX1, SIN3A, SMAD2, SMAD3, SMARCB1, SMARCC1, SP1, SPI1, STAT1, STAT3, TAF1L, TCF12, TCF4, TCF7L2, TFAP2A, TFAP2C, TP53, TP63, USF1, YY1, ZBTB18, ZEB1, ZNF263

Column: pone.0221463.s004.xlsx-Sheet2-Hubs
Genes (18): AR, BRCA1, CDX2, CEBPB, E2F1, EBF1, ETS1, GATA3, HNF4A, JUND, MAX, MEF2A, NFKB1, POU2F1, SP1, TCF7L2, TFAP2A, ZEB1

Column: pone.0221463.s002.xlsx-HUBS-11-MOTIF_HUBS
Caption: the last level of the network are potential key regulators of the network. The **S1 File**  Top 100 hubs and MHs with their respective degrees.It includes the list of all the hubs that are not potential key regulators. The hub that is present until the last level (motif level), known as MHs may have the capability to regulate the network.(XLSX)  Click here for additional data file
Genes (9): AR, BRCA1, CEBPB, GATA3, MEF2A, NFKB1, POU2F1, TFAP2A, ZEB1
